Paper: PMC9359869
Gene lists read by software from the paper's tables and supplementary files (Rummagene). Names were converted to human gene symbols, whatever the organism studied; row order is not kept.

Column: CAM4-11-2957-s004.docx-7-Table_S4_Pattern_and_structure_matrix_for_principal_component_analysis_with_Oblimin_rotation_with_Kaiser_normalisation_of_two_factor_solution; CAM4-11-2957-s004.docx-8-Table_S5_Component_score_coefficient_matrix
Caption: (PPV) and negative predictive value (NPV) (Tables S1) and logistic regression odds ratio (OR) (**Table S2**)  Data S1  Click here for additional data file
Genes (5): EPHB2, GP9, GPA33, LGR5, PECAM1
